Paper: PMC12213264
Gene lists read by software from the paper's tables and supplementary files (Rummagene). Names were converted to human gene symbols, whatever the organism studied; row order is not kept.

Column: SupplementaryFile1.xlsx-Sheet_1-gene_short_name
Genes (22): RPLP1, EEF1G, MT-ATP8, RPS4Y1, TBX21, RPL26, RPS10, RPL17, IL7R, ATP5MG, RACK1, TRIR, FCGR3A, OGA, ATP5F1E, SELENOK, ZEB2, GZMB, PRF1, ATP5MC2, LTB, GZMH

Column: SupplementaryFile2.xlsx-Sheet_1-gene
Genes (1562): RPS14, DNAJB1, RPL5, RPS12, CARD8, ADSL, SH3KBP1, COPS9, PHF3, TOMM5, NDUFS6, RASA3, DDX3X, GZMH, PTPN7, SON, SLC25A3, CDKN1B, GCC2, MSN, RHOH, ANP32E, UBE2V1, LAMTOR5, RPS8, RO60, ZNF644, SLFN5, GATA3, RNPS1, PGAM1, WNK1, EIF3M, MX1, PSMA6, SH2D1A, AKAP13, TGFBR3, VAMP8, MYL12A, PSMB10, METTL23, SLC38A1, ITGB7, UXT, ATP5F1E, ZNF428, ZNF101, CCT4, SUN2, SPINT2, LAMP1, CCNT1, HLA-DRA, CCR7, GSK3B, EMC3, LAT, DEF6, NR3C1, EEF1B2, DRAP1, CALM1, HOPX, KPNA5, THUMPD1, ANKRD10, UHMK1, CAPN2, SCML4, ELOC, HLA-B, RSBN1L, CCT3, DDX17, TTC39C, RPL29, CD27, COX8A, MT-CYB, ZNF267, CDK13, M6PR, GBP5, ATP2B4, SECISBP2, CAPZB, FKBP8, TMED9, CCNI, RPL7A, BNIP3L, RPS19, CTSD, RPL12, MCUB, ENC1, ST13, BST2, GLRX, HM13, PRKCH, RPLP0, LPXN, GOLPH3, HERC1, GLIPR2, CAP1, TCF25, PDCD5, MALT1, UBR4, CORO1A, CCDC107, BRK1, ARHGEF1, ARPC5, SPCS2, MYO9B, NHERF1, MT-ND5, ARHGAP30, CITED2, CD3D, ABI1, CYTIP, VCL, HSPB1, LCP2, RPL7, PTPRE, CHST12, TMSB4X, SFPQ, RPL26, YPEL5, SEPTIN1, HLA-A, KAT6A, PNISR, ZCCHC7, ZAP70, DEK, C1QBP, YBX1, LYST, NDUFA12, PSMB9, TRMT112, SPTAN1, GYPC, ANTKMT, RAB1B, NR1H2, BAZ2A, HNRNPDL, C15orf61, TMEM160, FCRL6, PRRC2C, ITGAE, DEGS1, COX6B1, RTF1, SAMHD1, GNG2, SETD2, CLPP, UBL5, MFNG, ATP5MC1, ABHD17A, IDH2, TAGLN2, ZNF706, AKAP9, PNPLA2, GADD45B, LEPROTL1, ZNF292, C19orf53, CLNS1A, ATF7IP, PRNP, PPP4R3B, C1orf21, FTL, SPEN, CHD3, METAP2, UQCR11, S100A10, SRGN, GNAI3, LSR, RPS10, TSTD1, ODF2L, ATP5PD, EDF1, ITGA4, RBM25, PRSS23, SLIRP, ZBTB20, HERPUD1, HLA-DPB1, RCSD1, TOB1, KLF6, EIF4EBP2, BZW1, SOD2, SIPA1, NFATC3, PRKCSH, OCIAD2, NLRC3, A1BG, CD46, RPN1, ATP5MG, ITSN2, DNMT1, FUNDC2, CWC15, C6orf62, ECH1, PHB2, TLE4, SAMD3, HSD17B11, HNRNPK, ZFP36L1, METTL26, RTRAF, ADD3, FLNA, CD226, RAC2, OSER1, TNKS2, WAPL, OGA, PET100, IL16, RAD21, ZNF800, ACP1, ARL6IP1, LAMTOR1, YTHDF2, NMNAT3, AUTS2, BRD4, PLSCR1, SNRPE, RPS2, ANXA1, CD3G, KLRG1, RB1CC1, KLF12, USP34, PPIB, NXT1, MAML2, CELF2, CCNL2, PPP1R18, SELENOK, PARP8, JUN, HNRNPUL1, PSMB8, LARS1, KHDRBS1, CMC1, USP47, MYL12B, TXNL4A, MT-ND4, NELL2, FYB1, RASAL3, RACK1, CISD3, NCOA7, SKAP1, TXN, FNTA, SMIM10L1, PPP1CB, TLE5, TES, SUPV3L1, SP140L, U2SURP, ACTN4, MT-ATP6, DIP2A, PRDM1, NIBAN1, GTF2B, ANAPC16, IDI1, HLA-DRB1, SP110, TMEM14B, CNST, PHPT1, CST7, G3BP2, CNOT7, MTPN, LCK, BTN3A2, TNIP1, LSM14A, RPL35A, TMBIM6, S100A11, ASH1L, SSU72, ARF6, PLAC8, SNX6, DOCK10, NASP, GPCPD1, BAZ2B, RBM33, RPL38, PPP6R2, EEIG1, CLIC3, RPL11, RAB18, SHKBP1, GPR65, HIGD2A, TRAF3IP3, GCHFR, DNAJA2, SRSF11, ADGRE5, ARL6IP5, CXCR4, FNBP4, USHBP1, ATP5MJ, DHRS7, NDUFB10, RPAP2, GIMAP7, CHD7, ACAP2, LAG3, ACADVL, SLC20A1, RAC1, CLEC2D, LSM7, DBF4, COX4I1, DAD1, SMDT1, BCAP31, UBE2B, ANXA2, GSTK1, KIR3DL1, ACTG1, IFNGR1, ITM2C, TGFBR2, CD320, RNF19A, NIPBL, RIPOR2, MTFP1, IFI44L, PRKCQ, USP36, NDUFS7, RPS21, CCM2, KIR3DL2, MYH9, C9orf78, CRYBG1, MAP3K8, MDH2, SAT1, NCOR1, ITCH, EML4, COX5B, SLBP, SOD1, ABRACL, COA1, CARD16, DDIT4, FXYD5, CALR, H3-3B, MT-ND4L, CASP8, APMAP, GIMAP1, H1-4, EIF2S2, CHD2, RNF166, CFAP97, WDR26, ARRB2, ATP5PF, IQGAP2, FAM13B, LITAF, SELPLG, TRA2A, LGALS1, CNPY3, NARF, RPL3, DUSP2, GNAI2, STK38, PBX4, HEXA, SNRNP200, PDCD4, RNMT, ICAM3, CD52, MT1E, RPS5, PLEKHA2, PTPN6, XRCC6, EZR, NAP1L1, TSPYL2, GRAMD1A, POLR2L, SYTL2, FDFT1, KRTCAP2, RPLP2, MT-ND2, RBM39, LCP1, FOSL2, PRDX5, RPL22, RAB27A, MIDN, ARPC2, RPS27, JUNB, COMMD2, DARS1, DHX9, RPS25, COPE, NFKBIA, NUCKS1, PTPRA, ORAI1, NUP98, LMAN2, MT2A, SVIP, NEDD8, CXCR3, RASGRP2, SPCS3, PPDPF, SRRM2, RABAC1, TKT, DDX18, RPL14, CD247, EIF3G, FOXP1, HLA-DRB5, SMARCA2, RPL24, RBL2, BTBD9, ZRANB2, ITGB1, ARPC3, PGK1, HNRNPU, SFXN1, LRP10, ERN1, ERLEC1, ANKRD36C, SNU13, FERMT3, CDK11A, HELZ, UBR2, RPL28, GLG1, TTC3, KLRB1, TMEM219, HSPD1, HLA-F, GZMK, JAK3, CD47, RPS4X, CHST11, SP100, DDX6, RASA2, ACIN1, VAMP2, CCT2, PSIP1, KAT6B, RPL13A, SERTAD3, TMC8, ATP5F1B, EIF4EBP1, TCERG1, PIM1, HSP90AA1, RBCK1, SCAF11, CDC42, SF1, RIOK3, TAF15, AKNA, ZBTB1, CNOT6L, CACYBP, PRR13, VPS13A, ARL6IP4, COX6A1, IFITM2, TAP1, ACTB, ARAP2, USP3, CASP4, FKBP11, GK5, ID2, CPNE3, NDUFV1, SRSF10, RGS2, PRKX, TPT1, KTN1, FCMR, CAPZA1, GZMB, BIN1, ALOX5AP, ARPC1B, NCR3, SYTL1, ISCA1, OPTN, IGF2R, ATF7IP2, TAOK3, IFI6, RBM38, HLA-DPA1, PHF11, IKZF1, PABPC1, NSMCE3, BTF3, NHP2, LAPTM5, ARID5A, RAB29, MDM4, TPM4, NLRP1, GRAP2, BIN2, EIF4A1, EIF2AK2, SYTL3, KLRC1, PTPN1, OXA1L, PLAAT2, GSTP1, HLA-E, ST3GAL1, ADGRG1, ANKRD36, MMP24OS, SENP7, HNRNPF, CHLSN, MIEN1, RPL10A, HSP90AB1, ARHGAP9, NAA38, NDUFB6, DGKA, CEBPD, DDT, RAB7A, PPP1R12A, XAF1, PPM1K, CKLF, EFHD2, TNRC6B, PSMB3, REL, MCTP2, CTSW, NUCB2, SRSF5, GGNBP2, XRN2, TNFSF8, YWHAQ, NR4A2, AKIRIN2, DOCK8, TRIR, XPO1, RPL34, PPP3CC, RANBP2, PXN, PRP4K, RORA, FTH1, GIMAP4, CSTB, CD96, STMP1, NBPF9, CHCHD10, GTF3A, SERINC5, DGKZ, SDF2L1, TSC22D3, SMIM26, DNAJC7, RPL17, RASSF5, UQCRQ, STOM, TCF7, ANKRD12, TCEA1, MYL6, GPI, UCP2, SIRAL2, NONO, RPL22L1, SRSF7, ZFP36, LSM5, RPS3A, IFI16, RAN, GNB1, EIF4G2, IFI27L2, IMP3, KDM2A, HNRNPA2B1, SMAP2, RNF115, GNPTG, SRSF3, PTP4A1, UBC, IRF7, SOX4, APBB1IP, DOK2, EMC7, MZT2B, SLC25A5, ZNF638, KIF2A, PFN1, EEF1G, RPS26, WSB1, RPL18, SF3B1, SMARCE1, DHX36, RPS3, PIM3, UQCR10, RPL19, RPL36, HCST, CDC25B, PHC3, IRF2BP2, PDE4D, NFE2L2, TAF9, SS18L2, GAPDH, RPL41, RANBP1, DOCK11, POLD4, CAMK4, JMJD1C, RPS9, EVL, ATP5F1C, RNF149, PPP1R16B, GBP2, GNAS, IRF1, SETX, PPA1, RAB5IF, FAM204A, SRSF8, LDLRAP1, EIF3I, JTB, RPL21, TMCO1, RSRP1, CNN2, CCDC85B, NINJ1, PTPN4, DDX39A, BIRC6, STAT4, GPRIN3, MYOM2, TUBB4B, PTPRC, UFM1, UBTF, IL32, MED15, GNPTAB, UBE2G2, SYNE2, AHNAK, TMEM87A, RNF130, AMMECR1L, NKTR, TPM3, TOP1, ARHGAP4, VPS13C, SQSTM1, CRIP1, EPHA4, SLC25A6, UQCRFS1, NT5C, ELF1, ACTR2, NDUFS5, PAK2, PER1, WHAMM, NPM1, NSA2, SORL1, RUNX3, AGTPBP1, GOLGA4, RPL8, CEMIP2, MYLIP, HNRNPL, KMT2A, UBE2D3, PSME1, CCL5, RPS27A, PCBP2, TUT4, ISG15, AP2M1, CD3E, EIF1, CIB1, CHD9, ZFP36L2, COMMD6, CHURC1, ARHGAP26, HNRNPA1, SHFL, MAP4K1, PNPLA8, ERBIN, WAC, ATP5ME, EIF4A2, CRTC3, NDUFA13, CSNK2B, SAFB2, H3-3A, VPS26B, S1PR5, IFITM1, MAZ, ZNF331, EIF5, RSL1D1, S100A4, DDX50, TAX1BP1, ATP5MC2, ZBTB7A, TPI1, PDCD2, SREK1, PATL2, TRAPPC1, FAM133B, UBXN4, MIF, KLRC2, RPS16, NKG7, SYNGR1, RPS6, FCGR3A, ILF3, RAPGEF6, RAB6A, SEC31A, SLC2A3, STK4, ATP5MC3, MBNL1, PPIG, ANXA11, IFRD1, RPL9, CCL4, BAX, COX5A, DDB1, CTSC, PPP1R15A, UTRN, BRWD1, RBBP4, RELB, LPIN2, CCDC88C, RPLP1, GRK2, CD69, IKZF3, GOLGA7, ATG2A, VIM, TTC17, ITPRIP, SEM1, ARIH2, LIMD2, NDUFB2, ZEB1, RNF125, LYAR, CD2, BEX2, BCL3, RPS23, SERPINB6, GPATCH8, NBDY, NIN, ABCB1, PLEK, PIK3IP1, UBXN1, SSB, G3BP1, ATP5PB, ITM2A, OST4, TMEM243, LPP, TNFAIP3, PTGER4, HMGB1, PDIA3, CUL4A, PRELID1, EMP3, SPON2, TBCB, SERTAD1, NSD3, LEF1, NACA, FYN, PRDM2, MT1G, ARID5B, VAMP5, WDR1, HMGN3, SURF4, CASP1, POMP, CBX3, RPL4, TOMM20, RPSA, UBE2E3, RSRC2, RPL27A, TENT5C, CMTM7, EIF1B, LDHB, RPL35, WAS, SNRPA, RPL10, MT-ND6, SEC62, MACF1, PIAS1, LAMTOR4, DNM2, EMB, MAD1L1, TERF2IP, YME1L1, CCSER2, SEPTIN7, OGT, SEC63, PTMA, PDE4B, RGS10, IL7R, CCND3, SH3YL1, CIRBP, PRPF8, SLA2, UBB, BACH2, GOLGA8B, ANKRD44, FXR1, MRPL10, SHOC2, CYBA, ARHGAP45, PCM1, BCLAF1, GNLY, NSD1, MAL, SRPRA, NLRC5, FNBP1, SRSF4, DCP2, HIF1A, PIGN, CCDC57, SH2D2A, RPS18, SMURF2, EPC1, PRRC2B, TACC1, OTUB1, TNFRSF1B, WASF2, TRIM22, IFT25, TMOD3, CMIP, PSMD8, CHCHD2, RESF1, H1-10, ANAPC11, CAST, UPP1, ACTN1, DNAJC1, PRF1, SRP14, TMEM123, DDX3Y, OSTF1, SH3BGRL3, PCED1B, TC2N, EIF1AX, CDKN2D, DNAJC3, CDK17, RNPC3, DDX21, IER2, CSRNP1, PAG1, ARHGDIB, ATP1A1, MT1X, UBE2D2, KLRD1, GUK1, REEP5, YY1, NOSIP, CORO7, SLC7A5, FGD3, LIME1, SMARCC1, RBM8A, GLIPR1, HSPA8, SSBP1, LRBA, ITGAL, RPL37, AOAH, OAZ1, C12orf57, RWDD1, TTC19, SCP2, EPB41, BLOC1S1, DYNC1H1, FBXW5, COTL1, PIM2, EPS15, COX7C, TAF1D, ATXN2L, CTDSP1, KLRF1, STAU1, EEF1A1, EXOSC6, LAIR1, RPL32, MYO1F, SEC61B, SASH3, AAK1, MRPS6, HSP90B1, MYCBP2, POLR2I, CLTC, ROCK1, TTC38, SYNE1, TUBA1C, EID1, RTN4, RPL30, ATP6V1F, RNASET2, MYBL1, ATP6V0E1, STAT3, ABLIM1, RAP1B, TBCA, CLIC1, P2RY8, PITPNC1, SEMA4D, XRN1, ETFB, MT-ND1, SERINC1, FAM177A1, HDAC1, RNF145, C15orf40, ALKBH7, HSPE1, ANXA6, LAIR2, ANXA5, VSIR, FKBP1A, CD55, MACROH2A1, PIN1, CD99, JAK1, FUS, BDP1, R3HDM4, LRRFIP1, TMX4, PFDN5, FMNL1, SF3B5, TSPYL1, RPL6, HNRNPA0, NOL7, MT-ND3, SELENOT, SNRPD2, FLT3LG, MAPK1, RPS29, BTG1, RPL37A, CD5, CYTH1, LBH, XRCC5, IDS, PIK3R1, EIF5B, RHOA, ITK, CLDND1, YTHDC1, NBPF19, S100A6, PNN, C12orf75, PSMB6, ETS1, MT-CO1, PDIA6, HMGB2, PSME2, NCOA1, NAP1L4, EIF3F, EIF3H, NEMF, SMG1, IKZF2, ZBTB38, TMA7, SPCS1, RNF167, PTPRCAP, SRPK2, UBAC2, PHF1, LDHA, EEF2, RNF213, KLF2, NFKB2, ATP5IF1, S1PR1, SDHD, RPL36A, PLCG2, RPL31, TAGAP, ATP6V0C, AP3S1, MAP1LC3B, SPN, N4BP2L2, C18orf32, CD6, SFI1, USP15, CFL1, RABGGTB, LNPEP, RAB2A, CLEC2B, PARP1, RALGAPA1, SOCS3, ARHGDIA, PCNP, RBBP6, USP33, PARP15, ANAPC5, CD53, INPP4B, OFD1, SRI, HNRNPC, SELENOW, PCBP1, PPP1R2, NFKBIZ, SKIL, RALY, ITM2B, PSMA1, TECR, RPS7, TNFAIP8, BIRC2, FRYL, SEPTIN6, NDUFB7, CDK2AP2, CDC42SE2, WIPF1, TAPBP, MAPRE2, PCSK7, ALDOA, ATOX1, WDR74, SUB1, PRKAR1A, GTF3C1, METRNL, HOOK3, RPS17, GSPT1, RPS13, FOXN3, NOP58, ZYX, LTB, MATK, GYG1, PRMT2, NFATC2, SARAF, PUF60, SERINC3, LMBR1, CREM, JUND, RBMX, WTAP, EEF1D, B2M, INPP5D, PAXX, SELL, PPP1CA, STRAP, RRP1B, IL2RB, CMTM6, GNB2, SSBP3, NDUFB9, RPL23, MT-CO2, PYURF, XBP1, THEMIS, ARGLU1, PBXIP1, CENPC, IFITM3, TRABD, APRT, RPS28, PHB1, CD63, ACAP1, RPL13, GHITM, GPBP1, PDE3B, FOS, NUB1, IQGAP1, GABARAPL1, BAZ1A, RABGAP1L, EIF3A, PIK3R5, ADAR, DDX24, YPEL3, THRAP3, MIB2, ADAM8, ATP5F1D, RAB5C, BBLN, SELENOF, TBX21, CD74, DENND4C, CD48, SERF2, LY6E, ATP2B1, PTMS, CEP57, ATRX, RTKN2, GNG5, TENT2, GABARAPL2, RPS20, CCDC69, COX7A2L, ARID4B, SMCHD1, PHIP, SEC61G, MYO1G, UBA52, ATP8A1, TASOR, LUC7L3, APEX1, UPF2, LSP1, PLP2, SLC3A2, PYHIN1, TOMM7, BHLHE40, SBDS, CCNL1, MAGOH, PHF14, TLN1, PRDX6, TMED4, ATP5F1A, GABARAP, BTN3A1, SEPTIN9, EIF2S3, SATB1, COG3, ARL4C, PRKACB, PRPF38B, MCL1, ZEB2, RC3H1, CHD1, TXNIP, CHMP7, ZBP1, DDX5, SNRPN, NOPCHAP1, UQCRB, SKP1, NPEPPS, B3GNT2, ANKRD11, RPS27L, PRDX1, SAT2, DSTN, SPG7, RPS4Y1, HNRNPD, TNIK, SH3BP5, CYFIP2, CNOT1, TFDP2, DNAJC8, EIF3E, RPL39, EIF3L, NUCLEOLIN, TSPO, ATP5MF, GON4L, POLR2E, ERP29, ATP6V1G1, CEBPZ, TMEM14C, SRRM1, RBM3, PSMA7, STT3B, RHOC, PMS1, NABP1, GZMA, APOBEC3G, ARHGAP15, ATP6AP2, GPSM3, MAN1A2, ACTR3, KMT2E, HNRNPH1, SERP1, GRB2, CBLB, RAB11B, SSBP4, LTAP1, SPOCK2, THOC2, RPL15, MAX, MT-CO3, ANP32B, SELENOH, TGFB1, CD44, LENG8, SNRNP70, PLAAT4, CD37, MVD, CCNH, ADAM10, IL2RG, MT1F, PTPN22, RPL27, KDM5A, NOP53, TMEM258, ELOB, TYROBP, NDUFB1, TUBA1B, NDUFA2, CDC42SE1, ABHD14B, PTBP3, RPS15, TRA2B, SRP9, ATP5MK, HSPA5, DDX46, RNASEK, CYCS, DYNLL1, ROMO1, USP16, ELOVL5, ARPC5L, RBM6, CLK1, PPIA, ARL5A, SSH2, AFF1, BLOC1S6, NME2, VPS37B, MZT2A, PAFAH1B1, COPA, SDCBP, DNAJA1, FBL, DCXR, YWHAB, GZMM, KIAA1328, CREBRF, BEX4, RPL23A, ATM, ISG20, HINT1, TMSB10, DNAJB6, BRD2, TPR, OXNAD1, PGLS, FAU, SP140, ZNF394, UBE2I, REX1BD, KLF3, ITGB2, MCMDC2, MT-ATP8, CEBPB, TGOLN2, HCLS1, THOC7, CTSS, NICOL1, TMEM50A, DBI, DUSP1, NCF1, FOSB, HMGN1, STK17A, YWHAZ, BTG2, NDUFAF8, MBP, DIAPH1, RPS15A, STK10, EIF3K, SMNDC1, MGAT4A, PEBP1, HLA-C, RPL36AL, PPHLN1, PPP2R5C, SSR4, COX6C, F2R, NCOR2, PTP4A2, ZC3HAV1, BPTF, RPS24, CD7, RPL18A, TUBA4A, RASSF1, FGFBP2, STAT1
